Paper: PMC11739661
Source: Rummagene, which extracts columns of genes from supplementary tables. Genes are given as human symbols even where the study used another organism, and not in the table's order.

Column: 41467_2025_55825_MOESM8_ESM.xlsx-Sheet1-Primer_sequences_for_qRT-PCR_analysis; 41467_2025_55825_MOESM10_ESM.xlsx-Fig_3e-Unnamed_0
Genes (7): OPA1, SIRT1, BNIP3, PINK1, MFN1, MIEF1, FIS1
